Paper: PMC12065653
Gene lists read by software from the paper's tables and supplementary files (Rummagene). Names were converted to human gene symbols, whatever the organism studied; row order is not kept.

Column: v1.xml-Table_1-Target
Genes (5): CYP2C9, CYP3A4, CYP1A2, CYP2D6, CYP2C19
